Paper: PMC8975251 (part 2 of 4)
Gene lists read by software from the paper's tables and supplementary files (Rummagene). Names were converted to human gene symbols, whatever the organism studied; row order is not kept.

Column: NIHMS1784575-supplement-Supplementary_Tables.xlsx-TableS5_Blood_EWASAge_3_species-SYMBOL
Caption: We obtained methylation profiles of 382 DNA samples derived from 11 NMR tissues (**Supplementary Table 1**)
Genes (1947): HIC1, HERC1, SAT1, P4HA2, LRP1, EYA1, FGF11, NKX2-3, ATP2B2, PAX7, AGAP2, HDAC7, ZFPM2, REPS1, SATB2, RSPO2, RABGGTA, CELF5, TRIM8, SMAD7, HECTD4, MBP, MYO18A, SORBS1, RANBP6, FGF8, SLC4A5, UBE2D2, SLC35F3, KPNA4, SLC25A14, NUP160, IRX5, ATP2B3, CXXC4, VPS13B, ADGRL3, MINK1, KAT6B, ANKRD28, PRKN, RASAL2, ATG9A, ZNF827, MYO9A, CBFA2T2, MIDEAS, HNRNPD, SGCZ, NFASC, EIF4G3, DLX3, PHACTR2, ZBTB38, VANGL1, NHLH2, UBE2O, USP35, ASXL3, HECTD2, HCFC1, ABLIM1, NKX1-1, MBNL2, GIGYF2, KPNA6, TMEM39B, HDDC2, PPP6C, RELCH, PIANP, NFAT5, SUGCT, PLEKHA7, COLGALT1, FMNL1, OLFM4, PREX1, USP36, GRIK4, PID1, YLPM1, KLHDC10, OTP, LHFPL3, BRD10, NSD2, CHIC1, BCOR, FBXL7, IER5L, KLHL14, PPTC7, HOXD12, FBXO38, ATRN, SPOCK2, TAF5, CLK2, ZMYM4, PTPRN2, KCNH1, MEX3A, SAMD8, ARPP21, HS6ST2, HDAC5, CYFIP1, FKBP7, MRM1, MED13, NOL4, TSHZ3, PDS5B, SCUBE3, SKOR1, SMARCA2, NR4A2, GPC6, ELAVL4, BMP7, BTK, FOXP2, PEX14, GALNT16, DDR2, MTDH, PPM1E, DDX46, LRCH2, DSCAML1, CDK16, HGF, NTN1, GAS1, NUP214, AMPD3, AGAP3, ANKFN1, NEMF, EPHA5, POMC, CNKSR3, CIT, ZNF462, DOCK3, SMAD4, MVB12B, TOM1L2, CNTF, MOV10L1, GRAMD1B, CNTLN, UNC5D, IP6K1, ALKBH3, RNF19B, CELSR2, KIF7, ZNF281, ERC1, DCC, TFAP2B, PITPNM3, ARHGAP44, NEO1, WNT1, TYW3, MEIS2, WEE1, NSMF, SIN3A, QTMAN, FRMD3, HIVEP1, MAPKBP1, TSPAN31, FOXK2, EVX2, USP33, ARFGEF3, MEIOC, GRB7, CSNK1G1, DDX17, PCDH7, RALGPS1, TRPV3, RALGAPA2, WASF2, SORCS3, KCTD16, CNOT4, BACH2, WDR11, POU2F2, AR, KLHL15, GNPTAB, WDFY3, FZD3, MCTP1, NEUROD2, ZEB2, ACVR2B, PTBP2, DOK6, BCL9L, HMCN1, EPB41L3, MAPKAPK5, FKBP5, TTC28, WDR20, KCNQ5, DMBX1, AMOT, MSL1, SHANK3, CACNB3, ARL4C, PAX2, CACNA1D, ASB8, LRRC28, PIP5K1B, EPHB3, SNTA1, SPIRE1, MEX3B, CLVS1, LNPK, CHD3, SBF2, NAXE, ADAMTS5, C5orf24, DLG2, CDH8, GRIN3A, WNT11, GRM7, TAOK2, WNK1, RNF34, CRTC2, DYNC1H1, SCAF8, C2CD5, NRN1, TMEM63B, UBFD1, GRIK2, RYR3, PAX5, SF3B2, LMO2, LDB3, PHIP, ASCC2, TBR1, GTPBP2, LRFN5, MSTN, ZNF638, GABRG3, OLIG3, FAM193A, NHSL1, ROBO1, TENT5A, MEX3C, ASTN2, NIPBL, ZNF692, CADPS2, NCKAP5, KLF5, XKR6, SLC17A6, LMOD1, NKX2-5, IL1RAP, GBE1, KDM2A, HDX, PROX1, MACROD1, EMSY, MIGA1, FOXA2, PHLDB1, FGF12, SLITRK4, GLI2, STAT3, TMEM266, CIRSR, EEFSEC, ADAM23, TSHZ1, FNDC3B, AIFM2, KIF26B, LRRC7, LZTS2, UCK2, CLSTN3, DOCK7, ZNF654, GTF3C4, ARF6, FOXN2, PRDM6, POLA1, ZC3H7B, STARD8, ELK3, ADGRG2, NBEA, ABCA3, ANAPC7, NPAS4, CTBP2, IL17B, TLX1, NR5A1, ZNF282, MADD, MAGI1, ATAD2B, ERG28, FJX1, PCGF5, PGAP2, TWIST1, LGI2, MAP1A, BMF, SNX14, PDE4B, SMAD6, ITM2C, HNF4A, CHD4, ZIC2, CNNM2, TBX4, EPHB1, NAA25, PPP1R8, CAD, ISL1, MED25, EFHD2, ARHGEF9, INTS6L, BRD2, TEAD1, RUNX3, MAST4, CBX6, CNOT1, ZNF644, UNC80, IGF2BP2, MALSU1, PRMT8, EXOC4, GRHL3, GLP1R, DPP10, DOCK8, MYO3B, CCDC33, NDST3, GFRA1, RAB37, SALL3, CCSER2, VEZT, ZC3H11D, MB21D2, EOMES, FMN1, BICDL1, ESRRG, RYR2, OPHN1, MED12, C6orf62, SLC14A2, INTS1, TANC2, EPHA7, WDR70, APBB3, RFX3, ADCY8, MIB1, IPO11, SIX2, ACAP2, SCN3A, TWIST2, BHLHE22, UBE2Q1, PPP2R5E, IGDCC4, POU4F3, ZFHX4, ZC3H6, C1QL4, TAF4B, KCNT1, PABIR1, PARVA, FGD1, CITED2, MEIS3, WDR81, SV2C, HOXD3, FBXO2, FOXB1, DYNC1I1, CACNG2, SRRM2, TFAP2A, SHANK1, GREB1L, ADRA1B, SIAH2, ZDHHC20, ECPAS, NFIA, XBP1, TMEM158, STRN4, ANKIB1, BZW1, RBFOX2, AFF4, KLF13, TRPM1, RAD54L2, KCNH8, NAV2, DES, ADNP, TEAD3, R3HDM1, WDR25, DIP2B, MDFIC2, AOX1, GDF6, ADCY3, TTC29, PRUNE2, GPR158, MBTD1, NRG2, KATNAL2, FOXI3, RIN2, TMEM215, ANO2, SPTAN1, GSC, C1QL1, DHX9, N4BP2L1, TSPYL2, ATOSA, UBTF, RALGAPB, TNRC6B, DGKB, ROBO2, PDE3A, CAMK2G, MVK, DNAJC13, JARID2, ARHGAP21, SETD5, DHX36, GNAL, NCOR1, XRN2, SPEG, ANKS1A, XRN1, MYCN, TTC13, ABCB4, MYCBP2, WDR72, RASGRF1, TBC1D1, GRK2, LSAMP, DMRT3, EFNB3, KCND3, ANKRD52, ATOH8, STXBP5, SMIM23, INAFM2, METTL15, NTNG2, POU3F2, EPHA8, PRDM10, RCOR3, CPAP, TNPO2, RFX7, ZNF536, PARD3B, HNRNPDL, ZFP36L1, BAHCC1, ZSWIM6, ASXL1, HES5, PRICKLE1, ZNF777, MTMR3, PTPRB, TNRC6C, DIPK1B, MEGF8, HCN1, AGBL4, CAMTA1, IGF2BP1, RXRA, EIF2AK4, P4HA1, DDX6, HEPHL1, LMAN2L, TENM4, PDK4, ERGIC3, IKZF1, HTR6, LIMCH1, PKD2, MYSM1, DCX, RIOK1, TRA2B, SYNGAP1, TOMM70, RELN, CDON, PALM2AKAP2, POU2F1, CTNNBL1, WNT5A, EDA, PRDM8, SHMT2, APPL1, ACHE, MAP3K1, RSRC1, DDHD1, CLPX, IRX6, SIN3B, CARM1, PHC3, CPEB3, VGF, INPP4A, ENOX1, SIM1, ELF5, STX17, ABCB9, TRIM71, ZNF503, NLGN2, JADE3, USP34, MAPKAPK3, ADCY2, CDK8, NTRK2, IRAK1, SIPA1L1, RIC8B, PPFIA1, COL17A1, SEC16B, PIK3C3, PCF11, FNBP4, LSM12, GPR173, EBF3, BANP, AKAP6, SYN2, HOXB3, CCDC191, HELT, HRK, NLRX1, ARHGEF7, CACNA1B, CDC42BPA, DPH6, CCN2, SCN4A, WDR26, ZDHHC21, KIF21B, KDM5A, FOXO6, SIK3, PPP1R3A, SH2D3C, IDH3A, KIF3C, PER1, POLG, SYT1, AP2A1, NCOA1, PLA2G6, AMPD1, DICER1, TBC1D8B, ARHGAP15, EDN3, TOX2, RUNX2, LTBP1, RNF180, MYCL, ACTN1, ASCC3, KMT2C, KCNH7, AGO3, LTA4H, NEK7, DAB1, LTBP2, L3MBTL3, SKOR2, PRKAA2, CLASP1, GRM2, MMP2, MAP3K9, PRKD1, BIRC6, SPRED3, KCTD10, RNF150, TNRC18, HAAO, BOC, RBBP8NL, YAF2, NR2C2, TTC21B, PHACTR1, LRP4, CREBZF, SORL1, FAM169A, GATA3, DYRK1A, TAOK1, FGF14, MSX1, MYOF, RBFOX3, TPM1, PTK2, PIK3C2A, ZNF711, MSRA, MAD1L1, UBR4, GALNT18, FGFR2, OTX1, NAA30, MOV10, FNBP1L, EN1, TRIM33, TECTA, SZRD1, PUM1, PHKG2, TRPC7, SLC12A5, RBM25, LAMA2, SAP30BP, PRDM13, RBM33, C9orf72, SAMD4A, GFI1, SGSM2, SCN8A, CBX5, HAT1, DDX42, ASIC4, ATXN2, LOXL1, MARCKS, DENND1A, PLEKHA5, ATF7IP, DMRT1, KLHL10, ZNF787, CHD7, EPHB2, PTPRT, NANOS3, HLCS, CLSTN2, KCNC4, RANBP10, HELZ, APBB1, DNAJB5, HTR2B, DLG3, ADAMTS9, ETNK1, SRSF12, MYH10, CNOT6L, CYP26A1, MMP20, ZNF740, FAM181A, ZSWIM5, KDM6A, SMAP1, CAMK2B, ARHGAP20, DOCK11, FNBP1, CMTR1, SLMAP, FOXL2, ZNF703, LRP8, CCNL1, PSD2, FRMPD3, OPCML, DTNA, CNTROB, EHF, STAP1, SLITRK1, PKNOX1, UNC79, LMNA, CLCN3, MLEC, PLAGL1, MID1, GLIS1, SNX9, TMEM121B, ASH1L, PARD3, SLC6A6, DNAJC1, STRIP1, PDZD2, SIX3, RASGRP3, SIX4, RECK, OPN5, SHOX2, GGT7, PTF1A, BAHD1, XPO7, EVA1C, BRAF, CCN1, MICAL3, SLITRK5, TSPAN9, FOXA1, PRRX1, CAV1, SSPN, PKDCC, IGF1R, TTC39C, SRSF4, HOXD13, ELFN1, REV3L, DBX1, MMP24, EPB41L4B, NCAPD2, KIF12, NR1D1, MAFF, RREB1, CSMD2, KCNG3, TMEM35A, FRYL, SGMS1, ADGRB2, GPHN, LAMC1, SERBP1, CDH13, DUSP7, SLC15A5, TRIM66, CCDC171, PRRC2A, B3GALT6, TRPS1, BICD1, ANKRD10, FRMPD4, PCDH17, DDX27, MIDN, ACTN4, NRG1, RGMA, ANGPT1, ATR, PUM2, GLS, TLE1, VGLL3, ST7, CELF4, ZYG11B, CNTFR, CHAMP1, FZD7, SYNPO, BCL11A, DLX1, COL5A1, KDM7A, SLC6A7, HUWE1, CNOT9, SZT2, PPFIA3, RNF111, ORAI1, SFPQ, TFAP2D, CYP7B1, IFIH1, ASB18, SETD2, PITPNM2, COL4A5, TSPAN15, UNC5C, PPP1R3F, TCF3, SPOPL, FAM8A1, CDK12, NKX2-2, ARHGEF33, NLK, JMJD1C, SLC35H1, PRDM16, KCNK3, FOXQ1, PBX1, CHPF2, TMEM229B, FTO, C8A, HDAC9, GBF1, ATXN7L1, AGO1, TBC1D14, SMO, USP7, PPP1R9A, CACNA1S, ZIC4, PANX2, ZNF384, ABI2, WT1, UTRN, TNKS, FBXW4, NRXN1, CLDN5, FRMD4A, HECTD1, CNOT6, NR6A1, AHCYL2, HTT, GPR25, CSF3R, GDF5, FAM229A, NUP98, CASK, EZH2, INTS8, MBTPS1, ADAMTS6, SLC4A3, MRPS22, CC2D2A, GAN, SSBP2, VWC2, TJP1, CA10, EPC1, PCDH10, PCDH9, DPP8, BRSK2, SMG7, RNF220, ARHGEF28, TRIM9, CHKA, LTBP3, CBX8, KIAA1217, NT5C2, GPR6, ZC3H12B, NEB, ONECUT1, IKZF4, PTPN5, POC1B, ATP11B, RGS7, MED12L, CUX1, ZMIZ1, C19orf81, MAST2, SLC26A9, KLHL18, KCTD2, PLEKHA6, PKNOX2, MGA, GTPBP1, TRPM3, FOXB2, BRPF1, ADGRL2, JADE2, TRIM54, RASA1, TLX3, CCDC88A, HIF1AN, GCG, PHF13, SCRT2, PJA1, GSE1, IRF2BP1, NPAS1, CRIM1, OGA, C1orf87, APOB, DNAH1, CACNA1G, CYP46A1, MACF1, NCKAP1L, MBD5, RANBP9, PPFIBP2, STXBP5L, AFG2A, MEPCE, OR10G6, CTDSPL, CDK5RAP3, SLC8A3, UNC5A, TLNRD1, MTR, ATXN7L2, SAMHD1, MAPK8, ZKSCAN1, TBC1D22A, KDM6B, JPH1, SLC8A1, ZNF143, PLXNC1, MPDZ, KCNH4, MATK, JADE1, CTNND2, ZDHHC17, SLIT1, NPAS3, NCAPG2, ARFGEF1, MBIP, ING4, NLGN1, MMP16, SOX14, MYL6, AGO4, CDH23, CELF2, DRGX, LMO7, ADGRB1, INSR, GRIP1, HABP2, AP3B1, ZNF202, HS6ST3, DAB2IP, PPP1R10, ABCC5, ZNF18, MACROH2A1, MLLT6, RFX2, GARRE1, SLC26A5, HAND1, TSPAN5, SMARCA4, TRABD2B, MCCC1, TLE3, GALNT12, TGFBI, OGT, INPPL1, PLCB4, SH3GL3, NF1, PPP3CB, SLITRK3, ARAP3, HIVEP3, DYRK1B, FGA, HYCC1, NR2F2, PLXNA2, LRP2, ZNF362, ZBTB40, STAG1, TMEM170B, CTIF, IFT43, ALPK1, SMYD2, ZIC3, TRPC3, RSBN1, TLL2, CIROZ, ABTB3, MSANTD2, GGNBP2, MAGI2, ID4, CLOCK, RELL2, RNF38, LRBA, PARP11, ILDR2, CABIN1, MAP3K13, TCF7, SALL2, SORBS2, CNKSR2, LCOR, INO80D, ANAPC5, TLE2, IER5, REX1BD, GATA4, ZMYND8, SPAG17, ARFGEF2, SUFU, CELF3, DCHS1, APPBP2, PMFBP1, DAND5, FMNL2, XYLT1, ARID5B, EBF4, EML5, SANBR, MYO1D, TOE1, RFX1, DLX2, NBEAL1, BMP2, MFN1, LMO3, SUCO, SHISA6, TNPO3, INO80, NUCKS1, RAPGEFL1, SLIT3, C1QL3, PSME4, TFE3, NPAS2, TBC1D5, FGGY, CTNNA3, CEP170, KIAA0319L, ITPR3, PABPC1L, KIF23, SYT6, ADCY5, USP47, PTGER3, NTNG1, DHDDS, ZNF521, SMARCD1, MNT, VPS13C, LBX1, TRAK1, PREPL, KAZALD1, OSBPL10, SMAD5, OSBPL3, FAM131B, ZNF451, LRP5, FAM131A, CAMKV, CLDND1, NEUROD6, SCMH1, NLGN3, ACACA, INTS12, MAFB, EDEM3, DACH1, ANKRD17, GLI3, TBX15, WSCD2, LRCH1, AFF2, HMBOX1, SALL4, RPGRIP1L, BEND4, INSRR, ZNF236, CDX2, CAMSAP1, KIAA0319, TENT4B, KIZ, TMEM131L, ATP13A1, EDNRA, KLHL21, RIMKLB, BMP4, LMX1B, CLPB, PKN2, CLTA, CACNA1I, ABHD17C, RBM10, BAIAP3, EIF1AD, GRIK3, ZHX2, MID2, SPRYD3, NFATC3, PAN3, MAPT, TNC, PTPN4, SV2B, RPS6KA3, PXK, NHSL2, CLYBL, TOX, GPATCH8, SESN2, NXPH4, RBFOX1, MYEF2, HES1, ZFTA, SPDYA, GABBR2, TOX3, RAB9B, ZFHX3, KATNIP, FEZF2, OVOL2, INSM1, GPRC5C, SASH1, ITPR1, IRX1, E2F3, JAG1, AGFG1, TTC8, SAP130, R3HCC1L, SKIDA1, SDSL, ZBTB10, KDM3B, CLDN18, ZC3H14, HTR2C, OSBP, TUBG2, BRINP3, TMEM163, DNAH2, PTP4A2, ARHGAP18, DLX6, SEMA5B, MN1, GRIP2, ESRRB, MAFA, RGS8, PAX3, THTPA, NUAK1, USP54, KCTD12, GLI1, DLK2, GNA13, RAI1, VAX1, KIF5C, SULF1, CUEDC2, GRIN2B, PTGR3, TCF4, SMG6, LTN1, NKX2-8, ADAMTS14, TMEM218, AK8, TCERG1, FBXO11, EPB41, SYBU, SLC44A1, ANTXR2, SCN2A, MIER1, BRINP1, DSCAM, SLC6A9, ERC2, OTUD7A, KREMEN1, CLCN2, SOBP, PTPRM, KCNN1, MKNK1, MRPS9, IRX3, CORO1A, SUZ12, CCND1, USP19, CACNA2D2, PRKCE, LRFN2, OBI1, COXFA4L2, CDKN2C, PPIP5K2, STC1, SP6, GPR137C, DLG4, RRP9, YPEL3, IRS1, CENPV, PTPRZ1, KIRREL1, TNR, TSC22D2, BRINP2, ITGB1BP2, GOLGA1, SIK2, TENM3, NOG, FAM193B, GRID1, EN2, RPE65, POU3F4, PAX9, GADL1, CACNA1C, UBR3, SCAMP3, TCF24, VSX2, PRRC2C, FILIP1, KIF16B, PLAG1, PSD, PRKACA, PRIMA1, AJAP1, NFIX, SFSWAP, PLXNA4, USP24, SDK2, NPR2, FOXG1, BRD8, LOX, PKHD1, FAM219A, PAN2, MECP2, AGAP1, ARID2, TRIM2, HNRNPM, FNIP1, RRP15, DLG1, ENPP2, DNAH6, ZSCAN29, MARK1, SMOC1, CAMK2A, MTSS2, TCF7L2, SCN5A, DMD, ZBTB43, BCL11B, CDCA7, MEF2C, SOCS7, KAT6A, TP53BP1, KBTBD8, USP28, CDH22, EP400, SLC30A6, PARP6, KLHL13, PI15, KDM5B, TASOR, PPP1R1B, STRN3, ERG, ABCA2, MOSPD1, OLIG1, MAF, AGBL5, ZNF292, TSPAN12, CDK19, KALRN, CACNA2D3, PDZD8, LINGO1, SLC43A2, KCNC1, KLHL32, EPB41L1, EMID1, FBXL14, GRIA2, DNAH11, FAM43B, ATXN2L, CYB561D1, ARHGAP23, PHF21A, SRGAP3, GPAT3, DUSP16, SOX4, HOXA2, KMT2B, KIRREL3, REPS2, PTPRD, FOXF2, NDST4, NTM, ANGEL2, TSEN2, SLC24A2, FGR, SCUBE1, MAP3K12, SIDT1, CEP112, SMURF1, IGSF1, GRB14, BRWD3, PTCH1, FLNB, CADM4, MAP2, EMX1, AATF, KIF18A, GRIA4, SND1, NFKBIA, SLIT2, BARHL2, CALD1, DIAPH3, UBE4B, KCNH5, EYA4, SHANK2, CDK13, SRSF11, ZZEF1, NFE2L1, EML6, PSME3, RALYL, SPAG9, KANSL1, SH3PXD2A, SIAH3, TMEM260, SIPA1L3, USP6NL, ANO4, NEUROG1, SLAIN2, CACNA1A, STMND1, SESTD1, SPRY2, CARMIL3, HOXB5, ARL5B, NRXN3, KIF19, PORCN, AKAP8L, ADAMTS2, CHD9, ZNF507, TBC1D19, CADM2, SMG1, ELFN2, ERI3, UBE2H, FAP, CLK1, RAPGEF2, DAZAP1, COL8A2, RAP1GAP, MGMT, ZC3H3, GMDS, FAM171A1, HPSE2, POU4F2, EEF1A2, SKI, TTBK1, RGS12, RHOB, PAPOLG, TLN2, UNCX, ZNF250, CACNB2, ZBTB18, FHIT, CLK3, WDR33, DMRTA1, NALF2, HECTD3, ANKRD44, CCDC73, ZNF326, KCNA2, CARNMT1, MSI2, PHLPP2, GARNL3, DVL3, KLF12, PRRC2B, IGDCC3, SP9, MDGA1, DNM3, PAPPA, TRMT6, ATOH1, BTBD8, ATOSB, SOX6, GRM8, ZBTB7B, TSPAN17, RCC2, NR2E1, ARID1B, ABL2, CDIN1, SPEN, CMIP, PPP2R5C, PDIK1L, INTS2, TPBGL, SETBP1, AXIN2, HNRNPA0, USH2A, URI1, TANK, FBXO33, CDK5R2, LPCAT2, MYL6B, LARP1, EP300, CLASRP, VPS11, SP8, TMIE, SUPT5H, CD40LG, SLC25A13, ANKRD55, FGFR1, CACHD1, PCDH8, DKC1, RUNDC3B, IL1RAPL2, FZD1, ATXN1, LDB2, BRD9, CABP7, SNED1, GAPVD1, GRIN2A, HTATIP2, KLHL29, LMX1A, SPRED2, BARHL1, WDR47, HDAC11, RTN4RL1, KIAA1549L, BAZ2B, NR4A1, TSC22D1, SLC7A2, ADAMTS16, TRIM41, DDX55, GRIA1, PPIP5K1, EGR3, TBX3, KCNMA1, RHCG, VSTM2A, DGKH, LRMDA, ZCCHC3, CNTN4, DLGAP3, MEGF11, CNOT3, CHD5, PLD2, C1QL2, FOXP4, CPA2, AAK1, DENND4A, ARK2C, TTBK2, MYH7B, EBF1, SGIP1, CNTNAP2, HIBADH, KMT2D, LRP1B, CD248, FAXC, MED29, NNMT, UBR1, PTCHD1, CEP128, NOP56, HOXC12, ZNF618, CIC, RBBP6, FGD4, DENND5B, CPEB4, NDUFAF3, PCNX3, TAL1, CCDC28A, GNA12, PDE3B, TMEM245, WNK3, CCDC85A, MAML3, CREM, MACROD2, SLC35D1, DGKI, SP7, EGR4, TAF4, ITPRID2, NPEPPS, DNAJC22, AREL1, DOT1L, NXPH1, CALM3, IRX4, ETV1, KCNJ9, MECOM, PURA, DHX30, DGKD, WNK2, GBX2, EPC2, ADAM11, RBM41, STAG2, SKAP1, CDK15, ADTRP, EDN1, NOX3, FAM76B, ME3, HNF1B, GRM1, SLCO1C1, HOXB7, DNM1, FAF1, ADD1, ARID1A, PRR7, ZBTB7C, SOSTDC1, NEK6, MEOX2, GNAO1, CACNA1E, IQSEC3, RBM20, RIMS2, DACT1, PNN, LGR6, ADAMTSL1, VPS13D, EXOC7, CDAN1, PHF14, BBX, HMGXB3, PTCHD4, UBE2Z, SSTR1, PRPF40B, PPARGC1A, FAT3, HOXA11, MLLT10, APBA1, DENND1B, ANK1, CDC27, CASKIN1, VIRMA, ANK2, ATP11A, FAM53A, MGAT5B, PCDH19, MICAL2, FGF9, CPA5, RYR1, RGS7BP, RERE, DNMT3A, SH3GLB2, CDKL5, DMRTA2, HECW2, MED13L, ITCH, PPARGC1B, PHOX2B, PRR12, ARID4B, FOXJ3, DHX33, SORCS1, FBN2, SCRT1, ENOX2, AEBP2, WRAP53, AGPS, PPFIA4, SEC23A, CSRNP3, MAGI3, ZNF629, MEF2D, DHX35, ATXN7, BTRC, DDX39A, ARHGEF6, ASIC2, EXT2, BNC2, PAXBP1, CSMD3, FNDC1, CORO6, KCNN2, QSER1, KCNJ4, NHS, SLF1, BCL6, SYT7, HOXA7, CBX4, ST8SIA3, GALNT13, KHNYN, BSX, MYH7, TXNDC11, ARHGAP17, NFIB, FBXO3, ADAM22, SON, PRDM12, LARP4B, ADRB1, INVS, GRHL2, DDHD2, UBN2, TFEC, FBXL4, TCF7L1, CTNNA2, HOXA10, KMT2E, NRG3, SRRT, TRIO, CNOT11, BPTF, NOL4L, GRIK5, FAM184A, DDX31, LHX6, FOS, GSX1, WWC1, NKX6-1, RHBDF1, TRIP12, GABRB3, TRRAP, POU3F1, ARHGAP35, CDH6, CHERP, POU6F1, HAO1, TBX21, WDPCP, HCFC2, PRKCB, ESYT1, LUC7L3, UBXN11, CHD6, NCAM1, PSMB2, NALF1, PPP4R3A, MAP7D1, DLGAP1, HES7, KCNQ4, KCNA3, SRSF7, ARMC8, HOXB6, SLC6A5, RSF1, GUCD1, TAFA1, ASAP1, RGS9, IQSEC2, NSG2, MED1, PCBP3, BSN, BDP1, UBR2, CYP26B1, TSHZ2, FOXC1, KLF9, HAPSTR1, PDS5A, CBFB, CREB5, CSTPP1, DST, KCNQ1, GUCY2D, GOLGB1, THADA, PTGFRN, GLIS3, ZIC5, TUT4, RBMS3, FST, COPA, PRKCA, INHBB, PIKFYVE

Column: NIHMS1784575-supplement-Supplementary_Tables.xlsx-TableS6_Skin_EWASAge_3_species-SYMBOL
Caption: We obtained methylation profiles of 382 DNA samples derived from 11 NMR tissues (**Supplementary Table 1**)
Genes (1451): MRPS9, NR4A2, GLIS3, TAF4, KCND3, SMAD7, KCNA3, NOL4L, LRP4, KCNH8, TRPM3, HOXD12, DMD, MEX3A, GRIA2, GSC, GNAO1, MAP2, CASKIN1, IGDCC4, OPCML, FMN1, BRINP1, EML5, INAFM2, NLGN2, RAP1GAP, NFASC, MEX3B, SORL1, KCNIP2, SKAP1, SRRM2, LHX4, ZCCHC3, MAF, ATXN7L1, MYLK, MSTN, IWS1, CEP170, PPP1R3A, SPAG9, PRDM16, PAXBP1, ELAVL4, RING1, SCN4A, PRPF40B, ZIC5, FBLN2, CAMKV, TEX38, CLK3, BCOR, CDK16, ZNF618, CREBZF, NTM, UBE2D2, CNOT6, ITPR1, GARNL3, KCNN3, ADCY5, TSC22D1, SLC44A1, PABIR1, EYA4, FBN1, HNRNPDL, FMNL1, PGAP2, SLC25A13, NUAK1, EWSR1, PLXNA2, FTO, PRMT8, KSR2, PTPN5, DMRTA2, SP6, KCNAB1, TFAP2B, C1QL4, PDZRN4, CACNA1E, SRRM4, REV3L, VAPA, NBEAL1, TOB2, RBMS3, CNOT4, ZFP36L1, PRDM6, TRMT6, ST7, ARL4C, NDST4, SCN3A, OXTR, SASH1, OGT, TRIM41, SLIT2, PSME3, TNRC6C, EHD4, MED13, HCN1, ATOSA, EGR3, FOXP2, AGBL5, ROBO2, SSTR1, LRRC7, CDC27, TSPAN31, CPEB3, TOMM70, CNOT6L, DLX6, ARHGEF6, GPAT3, FGF8, FGF17, EP400, IKZF2, ADAMTS2, INPP5E, BCL9L, DSCAM, HAO1, SHISA9, ASTN2, GRIN2B, SMARCA2, TMTC2, EDEM3, RHBDF1, PAK5, MAP7, HOXD3, CNNM4, HAND1, RFX1, ISL1, MRM1, KCTD12, MAML3, BMP4, CHD5, SLC4A3, SHANK2, AATF, LRP1, ZNF143, LRP1B, ZNF326, MSL1, PPFIA4, UBE2Z, AGAP3, SLC6A5, SDSL, TCF24, MAP3K3, ST8SIA3, CDX2, PRDM8, GRIK3, SPRYD3, RXRA, RBFOX3, PAX3, PHIP, FGD4, GAPVD1, SPRED2, WNT1, LSM12, DCX, FRMPD4, LARP4B, CACNA1H, BZW1, ZNF629, C1QL3, GNA13, RIMKLB, ZNF366, ZC3H6, SULF1, MYO1D, DHX9, BCL6, TFAP2A, NRG2, PPP6C, SAT1, TPM3, ZNF384, SPOCK2, PHACTR1, FOXG1, ZFHX3, KANSL1, OPN5, HEATR5A, NHSL2, PPP1R9A, PAX7, RSF1, CDH8, RYR3, BRD10, ZFHX4, FGA, ANO4, SALL4, BARHL2, KIF3C, GTPBP2, PARD3, ANAPC5, LUC7L3, PNN, DVL3, NRG1, SMG6, SLC43A2, AFG2A, NFKBIA, NAV2, USH2A, PRKCB, SERBP1, CACNA1D, CBX8, TSPAN17, ELFN2, FOXO6, UBE2Q1, VIRMA, TFEC, TMEM229B, SFSWAP, PTGER3, ZSWIM6, SCN5A, PDE4B, SPEN, FOXI3, NKX2-8, HOXC12, UBN2, DACT1, HLCS, VPS13B, TAOK2, DLG1, FNIP1, WDR26, SF3B2, ATOSB, OSBPL10, CNTLN, ARID5B, TMEM131L, INSR, CHD7, STUM, CPEB4, THADA, CDK12, LRMDA, NFIA, ARL8A, DAND5, HERC1, SIAH3, UTRN, SPAG17, JADE2, ETNK1, PTPRD, KIF1C, FOXC1, ATXN1, TAF4B, HCFC2, HOXB3, ERI3, ZNF503, DLX2, IRX3, SFPQ, EPB41L1, RABGGTA, SP7, PRDM2, TRPS1, GSX1, ATXN7, ZNF827, MYT1, ANK2, HOXB7, HYCC1, APBB1, NNMT, CLK2, PHC3, TNRC6B, DHX35, PLXNC1, ZIC2, PRKAA2, DBX1, FOS, SIAH2, SIX2, FAXC, PUM2, DTNA, XPO7, SLIT3, SHOX2, CIROZ, IKZF1, TMEM260, SPRY2, CACNA1C, NPEPPS, TRPC5, MED25, NPAS4, FGD5, UCK2, TWIST2, KLF12, RGL1, CARNMT1, CHD6, OR10G6, APBA1, CTDSP2, SMAD4, TRABD2B, CHD4, DST, ADCY3, JADE1, DICER1, LAMC1, TRIP12, KIF18A, HOXB6, BICDL1, ZFTA, EHMT2, EN2, CREB5, SCUBE3, RGS7, LSAMP, POU3F1, FOXP4, ADNP, CCDC85A, MYCN, NR2F2, TRPV3, SAP130, CNOT1, LMO3, DLGAP3, CBX5, SYT7, SLC17A6, PLCB4, MED13L, LHFPL3, SCRT2, TPBGL, PDE3A, SOX14, DGKB, OGDHL, BRD2, HRK, DAZAP1, KIRREL3, CACHD1, KCNJ4, RNF220, DACH1, ARAP3, GATA3, MAP3K5, FLNB, TRIM8, NEURL1, CIC, ZIC4, AGBL4, RSBN1, ASB18, IL17B, FAP, USP35, ZBTB10, CDK5R2, BCL11A, FBXL4, BEND3, OSBP, MSI2, SLITRK1, ANTXR2, PPARGC1A, BIRC6, MN1, NKX2-2, MCTP1, TOX, GLI1, HABP2, EBF1, TNPO2, RIC8B, NXPH1, CLASP1, MINK1, SSPN, P4HA2, VWC2, ZC3H3, STC1, NOL4, NEUROD2, IDH3A, PIKFYVE, MYO9A, STAT3, ACTN1, SLF1, RIMS3, LRFN5, TRIM2, KCTD16, ARHGEF9, NUCKS1, AFF2, DNM3, IQSEC2, TBX4, LMX1B, POU3F4, ARPP21, ASTN1, SPOPL, AREL1, CXorf38, ANKRD28, MYEF2, RELN, SOSTDC1, EDN1, PCNX3, IGF2BP1, GALK1, IGF1R, SLC14A2, FMNL2, BMF, HECTD3, PITX1, HS6ST3, CCSER2, DOCK3, RBM19, DNAH2, KAT6A, KCNH4, CDON, KCTD10, NAGS, CDH22, DAB2IP, RANBP6, CACNB3, AEBP2, PAX9, TNRC18, SGCZ, WDR6, SMYD2, DDHD2, GBF1, FGF6, TSHZ1, ARHGAP15, IGDCC3, KDM2A, L3MBTL3, ARL5B, TENM4, ASCC2, BAHCC1, CELF4, GABRA4, CSMD3, TOE1, HDAC11, SIPA1L1, TRPC7, ZNF521, TNK2, PRRC2C, SKOR1, SRRT, MRPS22, DGKH, SORBS1, MOCS1, DDHD1, GRIN3A, ATXN2L, RUNX2, SIX3, PMFBP1, MECOM, PKHD1, JARID2, FBXW4, OTUD7A, RHOBTB1, LHX6, SMAD6, ESYT1, N4BP2L1, CDAN1, MEF2C, NCAM1, VGF, SORCS1, DMRT1, JAG1, DYRK1A, SON, EPC1, ZBTB7B, EPHA5, WDR20, TUT4, LTBP4, DIP2C, GRIA1, VPS13D, BRINP3, CNOT9, RUNDC3B, SLC24A2, GATA4, TOP2A, CDH7, UNC5A, PEX14, RBFOX2, FAM131A, FGF11, GLI3, SMIM23, STRN4, CTNND2, SCN2A, MYO18A, RHOB, DDX17, GTF2H4, GMDS, DSCAML1, ID4, EN1, CNOT11, SMG1, ATRNL1, ZNF692, NF1, SND1, GARRE1, RALGAPA2, ATXN2, CTNNA2, MAPKAPK5, BAZ2B, LHX5, KLHL29, CELF5, MIER1, CHPF2, PRRX1, BHLHE22, PUM1, LGR6, PPP1R10, PLA2G15, HECTD1, NHLH2, ETV1, ZC3H7B, VAX1, PPIP5K2, ZC3H12B, ATP2B3, TEAD1, PCBP3, NHSL1, BICD1, KCNMA1, COXFA4L2, PKNOX2, FAM219A, C16orf78, LRFN2, ZMYM4, HAPSTR1, BNC2, TBC1D22A, ADRA1B, RFX3, LMX1A, CDIN1, CCDC33, DNAJC22, SKI, PHF13, CCDC88A, CSRNP3, CHD3, PRDM10, TCF4, IARS1, AKAP6, SLC12A5, PLAG1, ABL2, CNTROB, OLIG1, CACNA2D3, SHANK1, ABCA2, ZNF281, SGSM2, RFX2, UNC80, MAP3K9, SLC35F3, UNC5D, RAB37, TCTA, DGKI, STAG1, EIF4G3, NFIB, PKNOX1, PDZRN3, DUSP7, KIRREL1, MNT, DIP2B, RAB11FIP2, GRM7, LPP, PCGF5, KCNA2, USP54, KIZ, CLDN18, DLG2, DDR2, BSX, INVS, CARM1, QTMAN, RASGRF1, STXBP5L, NRN1, ING4, AFF4, HNRNPM, SSBP2, EPB41L4B, CORO2B, ADD2, PCDH7, ASIC4, NEK7, ARID1B, PKM, ZNF462, LRP2, AP3B1, CELF2, CDK13, EHD3, HOXA11, RGS7BP, RIMS2, MRTFB, GPR25, NRXN1, EEFSEC, CDK5RAP3, KMT2B, ZBTB18, TLE1, TNKS, PAPPA, ALPK1, NEB, MEF2D, SLITRK3, GRIA4, PDK4, ZNF703, POU4F3, YAF2, SOX6, WEE1, USP7, IL1RAP, RBBP8NL, TSKS, PCDH9, PTF1A, TMEM170B, FBXO2, LDB2, LNPK, HDAC9, MBNL2, RREB1, GOLGB1, CENPV, FAM193A, HTATIP2, SPRED3, ZNF250, ANAPC7, UBTF, SLC6A9, NTNG2, ZBTB40, ADAMTS14, ONECUT1, FKBP5, SPTAN1, TAF5, MTR, MFN1, ANKRD17, SLC9A5, ERG, SCUBE1, CLK1, NAV3, TLX3, NXPH4, CACNA1B, NFIX, C2CD2L, TTC8, GDF5, HAAO, RELL2, ANKS1B, SP9, TRIM66, ARID1A, MAPT, KIAA0319L, RPS6KA3, MED12L, NKPD1, GPR6, SH3GLB2, GIGYF2, CUEDC2, CAMK2A, TTC29, CCNL1, PAX5, ARIH2, PPP3CB, PRRC2B, HECW2, HECTD2, CAD, ADAMTS16, ADAMTS6, ELK3, KLHL21, SH3PXD2A, SCAF8, NKX6-1, TSHZ2, RBFOX1, CHD9, FEZF2, EMID1, LCOR, PARVA, SNX18, CFAP77, SYT6, GLI2, SPEG, CYP26B1, ACACA, FHIT, AXIN2, PCDH8, URI1, TMEM63B, DOCK10, INPP4A, ASCC3, PPM1E, NFATC3, DDX10, ARID5A, KIF1A, PBX1, RARG, ZMIZ1, NKX2-3, STRN, RELCH, CCDC28A, SRSF4, POU3F2, NFAT5, FRMD4A, SIM1, EXOC7, SHMT2, PTCHD4, ESRRG, ZNF536, KCNJ9, KCNQ4, MAFB, CDC42BPA, DDX31, HELZ, BPTF, PRRC2A, PPP4R3A, PRR7, DLGAP1, NR2E1, KCNQ3, DPH1, MYH7B, PARD3B, HDX, GAREM2, MADD, NR5A1, TMEM218, CRIM1, DDX46, NIPBL, WNK2, SEMA5B, SRCIN1, PIK3C3, PXK, SIX4, HIVEP1, NR1D1, IQSEC3, CLSTN3, NR6A1, POMC, TRIO, KLHL14, ARHGAP21, OLIG2, IRX5, NAA30, SYN2, LRP8, XRN2, UNCX, FOXA1, DOCK4, BTBD8, JHY, MYH10, THTPA, EVA1C, FOXL2, FGR, TBC1D5, RAI1, SLC35D1, CUX1, OTP, BLTP2, SKIDA1, MAP3K12, OTUD3, ZNF644, EPHB2, CTNNBL1, DNAJB12, MSX1, SPIRE1, PDIK1L, SMG7, PLEKHH1, HNRNPD, MMP24, SORBS2, NTN1, FZD7, MYCBP2, HIBADH, OGA, CHKA, KDM6A, PLA2G6, CELSR2, CCDC191, EEF1A2, RHCG, EP300, FBXL14, TFAP2D, DPP10, NTRK2, MB21D2, SETD5, FAT3, GRAMD1B, ADCY2, PAX2, FBXO38, ZMYND8, ZHX2, YLPM1, EZH2, GPR88, ATP6V0A1, DNMT3A, CDH13, INHBB, STXBP5, AGAP2, PTBP2, CACNG2, KCNN2, GRIA3, MSRA, KDM6B, KDM7A, TUBG2, NSMF, CEP112, MLLT6, CMIP, ANK1, ATN1, ZEB1, CHERP, MBIP, FGF9, NOVA2, APPL1, TSHZ3, GPC6, MEGF11, PCF11, BEND4, ANKRD52, FOXF2, HOXB5, ZC3H14, MVB12B, SCRT1, ARHGEF33, ARMC8, ZNF292, TRA2B, RGS9, GFRA1, GGNBP2, TYW3, CNTN4, DOK6, FRYL, ATOH8, UPF1, SMAD5, RASGRP3, KCNT1, FNBP1L, DENND5A, CNOT3, OLFM4, BARHL1, ASH1L, PROX1, BHLHE41, ROBO1, KMT2D, CLPX, BRPF1, PURA, ATG2B, RBM20, TWIST1, FBN2, HIF1AN, RASAL2, LARP1, AKAP8L, EVX2, PSD, MLLT10, ANKS1A, ARHGAP23, BMP2, USP34, KCNQ1, B3GALT6, CA10, EBF3, NPAS3, ERC2, ADRB1, EYA1, FAM20C, SNORC, TENM3, DRGX, TET1, DNAH1, REPS1, CACNA1S, FAM229A, EPHA7, EMSY, DDIT4, KCNH7, P2RY1, DNAJC13, MGMT, WDR33, DNM1, TPM1, IKZF4, ZBTB43, BRSK2, ZNF740, TTBK1, CORO6, SLC8A1, PRDM12, MLEC, TOX2, ITCH, DNAH11, LHX1, CNTFR, MAFF, CLMN, CADPS2, DCC, FOXB1, DLG4, KPNA4, TCERG1, NUP214, IER5L, SLIT1, ITPR3, HOXA2, FAF1, CSMD2, ATP11B, SLITRK5, SYNGAP1, CDKN2C, DUOXA1, SPDYA, SLITRK4, MBTD1, PCDH10, UBR3, GRIP1, PAX1, ELFN1, CREM, DAXX, GSE1, KAT5, WNT5A, WDPCP, MGA, MEOX2, FBXO33, PPP1R15B, ACAP2, PHOX2B, DDX27, DYRK1B, ADGRL2, UBR2, CLPB, SHF, MIB1, PTGR3, PPP1R1B, FBXL7, GRIK4, SNX11, ZBTB7A, TRIM9, INSRR, NALF2, ARHGAP35, JMJD1C, LDB3, RSPO2, CAMTA1, RYR2, STAP1, CLTA, DHX30, ACHE, APPBP2, MVK, HGF, GRM8, GRIK2, HTR6, CACNA1G, MYCL, SKOR2, DYNC1I1, CCN2, GDF6, CACNA1I, CTIF, ESRRB, PPP1R3F, COG7, EMX1, R3HCC1L, EPHB3, IER5, MEIOC, FAM8A1, FGF12, NLGN3, EOMES, CADM2, NCOA1, KCNN1, UNC79, CACNA1A, SMARCA4, SCYL3, DTX1, TLE3, SOBP, MYL6B, FGF10, BTRC, POU4F2, KCNJ6, MEPCE, MEIS3, PRDM13, TSC22D2, ITPRIPL1, TENT5A, GPR137C, CYP7B1, SH2D3C, SMARCA1, MKNK1, PHF21A, TMEM121B, ZSWIM5, ZDHHC17, ADAM11, ELF5, PITPNM2, DOCK7, TOM1L2, SAMD4A, MIDN, XKR6, PTPRN2, MDFIC2, CITED2, EBF4, IRX6, UBE4B, EHF, CNTNAP2, SHISA6, NRG3, PAPOLG, KCNH5, CAMK2G, ARID2, GBX2, GORAB, KCNC4, FOXQ1, NDUFAF3, PDE3B, FKBP7, FST, BOC, RSRC1, ZC3H11D, CDK8, RALGPS1, NOP56, E2F3, LIMCH1, PDZD8, ARHGEF7, AGO1, ADGRB2, GRM5, C2CD5, TSPYL2, FAM120A, GALNT13, POLG, CYP26A1, HES1, P4HA1, SOCS7, SMAP1, LTBP1, DMRT3, TMEM163, CTNNA3, GLIS1, POU2F1, PALM2AKAP2, HIVEP3, DPH6, RTN4RL1, ARHGAP44, FGFR1, SATB2, KDM5A, CALM3, CCDC171, SOX4, PTCH1, KBTBD8, PCDH19, NCOR1, FARP1, LZTS2, IRX4, SYPL2, SHANK3, ORAI1, NLGN1, GRHL2, ADD1, SP8, KATNIP, DUSP16, CLYBL, GRIN2A, NBEA, POU6F1, VSTM2A, CD40LG, MATK, STK32B, PPP2R5E, KLHL32, CBX6, KAT6B, ARF6, MGAT5B, CYB561D1, KCNC1, GFI1, CIT, SALL2, FAM193B, GTF2A1, WNK1, TSPAN9, FOXA2, ZNF362, DIPK1B, HAT1, ABLIM3, ZEB2, LRBA, IFT43, NEUROD6, SNED1, KIAA1549L, DMRTA1, MAST4, NTNG1, ATP2B2, ZNF282, NOG, INO80D, NALF1, GPR158, DMBX1, MAGI1, KIF5C, ASIC2, PELI1, NKX1-1, ABCC5, HIC1, GCG, LOXL1, PABPC1, TANC2, SUFU, DLX1, PCDH17, NSG2, FNBP4, NPAS2, MIGA1, CBFB, DNAJB5, MEIS2, FAM53A, TRPM4, INO80, PJA1, FGFR2, LINGO1, MACROD2, ASXL3, NRXN3, AOX1, ADAMTS9, GNAL, ACTG2, PHLDB1, CSTPP1, ASXL1, OTX1, CSNK1G1, BCL11B, COL1A1, VPS13C, ZIC3, EPC2, ZFPM2, CNNM2, PRKD1, SAMD8, KALRN, BACH2, SLC26A5, MAP7D1, BBX, HELT, ATAD2B, ABI2, ACTN4, ZNF777, SALL3, CORO1A, CXXC4, FGF14, HEPHL1, CSF3R, TBX3, WNT4, HUWE1, HTR2B, MAGI3, OVOL2, UBR4, CACNA2D2, NKX2-5, KICS2, VSX2, ENPP2, APOB, TLX1, PAN3, PLXNA4, ANKFN1, PI4KA, RHBDF2, KLF13, FNDC3B, TNFSF11, TCF7L2, KLF9, TBR1, HMBOX1, DIAPH3, MSANTD2, AGAP1, ARK2C, RRP15, HOXD13, EDN3, EFHD2, MAGI2, IRF2BP1, TTBK2, YPEL3, CRH, MIDEAS, INSM1, CELF3, ANKRD10, MED12, SYNPO, GPRC5C, WNT11, DENND1A, NEDD9, SLC7A2, PRKCE, INPPL1, CDH23, HPSE2
